Paper: PMC8921403
Source: Rummagene, which extracts columns of genes from supplementary tables. Genes are given as human symbols even where the study used another organism, and not in the table's order.

Column: 12551_2022_Article_930.nxml--Gene
Caption: understanding and ability to pinpoint causative genetic mutations are still evolving. Goli et al. (**2**)  Gene mutations reported in PPCM patients. This list the genes and their corresponding proteins found in cardiomyocytes of peripartum cardiomyopathy. These genes are categorised according to their locations relative to the cardiomyocyte, between the sarcomeres in the sarcoplasm, bound to the cell membranes including the intercalated discs (ICDs), and in or associated with the nuclei. Seventy-seven percent of PPCM patients tested negative for pathogenic mutations. The remaining 23% tested positive for TTN (~ 10%), sarcomeric genes (~ 5%), SCN5A (~ 4%), BAG3 (1%), SYNM (1%), DMD + LAMP2 (1%) and other genes (1%)BAG3MYOM1MYBPC3MYH6MYCH7OBSCNTNNC1TNNI3TNNT2TPMTTNLAMP2ILKPSEN2PTHL1RSYNMVCLDESDMDDSPFKTNFLNCGNB3KCNH2PLBPLECSCN5ALAMA2LMNARETTMPO
Genes (27): BAG3 DES DMD DSP FKTN FLNC GNB3 ILK KCNH2 LAMA2 LAMP2 LMNA MYBPC3 MYH6 MYOM1 OBSCN PLEC PSEN2 RET SCN5A SYNM TMPO TNNC1 TNNI3 TNNT2 TTN VCL
